Paper: PMC9388662
Source: Rummagene, which extracts columns of genes from supplementary tables. Genes are given as human symbols even where the study used another organism, and not in the table's order.

Column: 42003_2022_3559_MOESM9_ESM.xlsx-Fig5d-collection; 42003_2022_3559_MOESM9_ESM.xlsx-Fig5d-antibody
Caption: methylation and lncRNA expression were available TCGA-BRCA (n = 603) and OSLO2 (n = 2**7**)  Supplementary Data 7
Genes (267): PRDM1 OSR2 ETV6 TFE3 WT1 MAFK ETV5 NR2F6 HINFP SOX13 MEIS2 IRF3 GLIS2 CLOCK HNF4G TFAP4 MAFF RFX3 ERF TFEB GLIS1 EGR3 RFX1 CTCFL GATA1 GLIS3 ZNF263 SMAD3 THRB SOX17 ELF1 SREBF1 SPDEF NKX2-5 HNF1B MNT TP63 SP4 TFDP1 CEBPG PHOX2B TBXT GABPA ESR1 CUX1 PDX1 AR FOXA2 GATA4 ELF4 PAX6 POU5F1 VDR ESRRA FOXJ2 MYF5 HIC1 GFI1B ONECUT2 FOSL2 BACH2 KLF4 HNF4A NR1H3 NFIB IRF4 RFX2 RARG NEUROD1 KLF11 OTX2 JUNB SOX9 STAT6 EOMES LHX2 IRF2 LHX9 CREB1 ATF3 BACH1 MEF2C REST BHLHE22 MLX CTCF SP3 HOXA9 ATF4 HLF KLF16 LEF1 MYC NFIA SCRT2 FOXA3 BHLHE40 TCF7L1 ERG SCRT1 FOXK1 TEAD3 PBX2 SOX6 SIX2 NR5A2 MECOM NR4A1 TCF7L2 RFX5 DUX4 HIF1A FOS POU2F2 CDX2 FOXK2 MEF2A GATA2 MYOD1 EBF3 FLI1 MGA RUNX2 E2F1 XBP1 TEAD1 STAT4 ASCL1 GRHL2 PPARG SPI1 PLAG1 CEBPA RXRA CREM NFE2 GFI1 JUN RELA ELK1 TFAP2A CEBPD NFIL3 SIX1 BCL6B TCF4 CEBPB NR1H4 STAT5B SOX2 USF1 NFYA ETV4 NFYC ONECUT1 PRDM4 KLF15 MYOG MYB RARA ELK4 HMBOX1 POU2F1 ATF2 ELF3 EGR1 RELB PBX3 TBX5 E2F8 HAND2 FOXO1 ZNF143 HSF1 STAT5A SMAD4 SMAD2 TP53 TAL1 EGR2 SPIB ETV1 NR5A1 BATF3 NFIC NKX3-1 TCF12 RBPJ FOSL1 TCF7 ZNF740 ISL1 REL TFAP2C BMAL1 MYBL2 FOXP1 ARNT TCF3 KLF5 E2F7 NFYB HSF2 ESR2 SRF STAT1 MITF ELF5 STAT2 RUNX3 NR2C1 E2F6 RXRB MAFB TP73 NR2F2 NRF1 BCL6 GATA3 STAT3 IRF1 NR1H2 SNAI2 FOXA1 E2F4 MAF SP2 HOXB13 SP1 NR2C2 NR3C1 JUND PKNOX1 MAX MEF2B ETS1 BATF ZFX ATF7 TWIST1 EHF HNF1A USF2 YY1 THAP11 MXI1 SOX4 EBF1 NFE2L2 TBX21 NFKB2 NR2F1 PAX5 GATA6 KLF9 SOX10 MEF2D KLF1 MEIS1 YY2 NFKB1 TEAD4 MYCN NEUROG2 PBX1 KLF12 RUNX1

Column: 42003_2022_3559_MOESM8_ESM.xlsx-Fig4f-collection; 42003_2022_3559_MOESM8_ESM.xlsx-Fig4f-antibody; 42003_2022_3559_MOESM8_ESM.xlsx-Fig4g-collection; 42003_2022_3559_MOESM8_ESM.xlsx-Fig4g-antibody
Caption: (TSS) −200/+100 bp) did not overlap with protein coding genes (Fig. 4a, Supplementary Data **6**)  Supplementary Data 6
Genes (264): MEIS1 E2F7 RARA FOXK2 SMAD4 EOMES NFIL3 CREB1 MEF2A TP63 NFKB2 MAF MGA MEF2D ELF5 SOX9 USF1 PKNOX1 STAT6 FOSL2 BCL6B CUX1 IRF2 NR2C1 TCF7L2 STAT1 NR2F1 RFX2 TCF7 SMAD2 TEAD1 LEF1 IRF3 PBX1 VDR HNF1A SNAI2 PLAG1 NEUROD1 EGR2 MAFF KLF11 TP53 SOX17 SP1 ELF3 HNF1B PAX5 CEBPA SREBF1 RELA PRDM1 SPI1 BATF ZFX RARG NKX3-1 ONECUT1 HNF4A MAFB GLIS2 MNT MITF ATF2 HIC1 HLF MAX FOS STAT3 HSF2 DUX4 KLF9 OSR2 ERF NFYB GFI1 TP73 SP2 KLF5 GABPA GRHL2 FOXA3 RUNX3 NFIB MEIS2 ESR1 LHX2 ELK1 HAND2 ELF4 SP3 RFX5 TAL1 FOXO1 TFAP4 E2F4 ELK4 CLOCK GFI1B ERG PRDM4 RXRA ESR2 ETS1 RFX1 TBX5 NR5A2 HSF1 MYBL2 ARNT MYC YY2 HNF4G PAX6 NRF1 NR1H2 E2F6 FOXP1 EHF CTCFL FOXK1 MYF5 STAT5A RUNX1 FOXA1 USF2 CDX2 SOX2 TBX21 KLF12 HINFP SMAD3 PBX3 TFAP2C E2F8 TFAP2A HIF1A GATA2 JUN ZNF143 BATF3 NFYA CEBPD TWIST1 IRF1 MEF2C NEUROG2 FLI1 KLF4 KLF16 MYCN RELB MXI1 SOX10 NKX2-5 STAT2 TCF12 EBF1 TFE3 MECOM RUNX2 SOX4 BACH1 NR2F2 ETV5 BHLHE40 NFKB1 ELF1 ESRRA HOXA9 BCL6 RXRB PBX2 ONECUT2 ATF3 PDX1 OTX2 CTCF SIX1 NR1H4 SP4 SCRT1 GATA4 SOX13 ISL1 TEAD3 SPIB STAT5B NFE2L2 POU2F2 SIX2 IRF4 GLIS3 TFEB STAT4 FOXJ2 TCF7L1 REL NR5A1 FOXA2 JUNB ATF7 EBF3 CEBPB GATA1 ATF4 NR2C2 KLF1 E2F1 WT1 MEF2B MYOD1 BHLHE22 HMBOX1 EGR1 KLF15 NR4A1 JUND ETV6 GLIS1 SCRT2 SOX6 THRB NR1H3 FOSL1 NR3C1 NFE2 THAP11 TFDP1 XBP1 RFX3 MAFK POU2F1 PHOX2B GATA3 MYOG NFYC TBXT AR TEAD4 MYB EGR3 MLX TCF3 CREM LHX9 TCF4 BMAL1 POU5F1 HOXB13 NR2F6 CEBPG GATA6 PPARG YY1 REST NFIA ETV1 SPDEF RBPJ BACH2 ASCL1 SRF NFIC
